Paper: PMC8083354
Gene lists read by software from the paper's tables and supplementary files (Rummagene). Names were converted to human gene symbols, whatever the organism studied; row order is not kept.

Column: bbab120.nxml--Unnamed_0
Genes (26): AURKB, BIRC5, BUB1, BUB1B, CCNA2, CCNB1, CCNB2, CDC20, CDC25A, CDC45, CDC6, CDCA5, CDT1, CLSPN, DTL, ESPL1, FOXM1, GINS2, KIF2C, MYBL2, NUF2, PLK1, TOP2A, TYMS, UBE2C, ZWINT

Column: bbab120.nxml--CRA002390_1
Genes (26): ACVRL1, AMPH, AURKA, BRCA1, CDCA8, CDK1, CENPM, CENPU, EXO1, FLT3, FZD5, GRB10, KIF11, KIF23, MCM2, MCM4, NEK2, NME1, ORC1, PPARG, PTTG1, TP53I3, TTK, TUBG1, WASF1, WNT7A
